Source: Rummagene, which extracts columns of genes from supplementary tables. Genes are given as human symbols even where the study used another organism, and not in the table's order.

Genes (9): JAK1, JAK2, JAK3, SOCS2, SOCS4, SOCS5, SOCS6, STAT5A, STAT5B
Column: ADVS-12-2404089-s001.docx-2-Name

Paper: PMC11727405
